Gene lists read by software from the paper's tables and supplementary files (Rummagene). Names were converted to human gene symbols, whatever the organism studied; row order is not kept.

Genes (43): ABCC3 ALDH18A1 AREG ATP1B1 B3GNT3 CDCA7 CDH1 CEACAM5 CELSR1 DSG2 EED EPB41L1 ESRRA FAM3D FANK1 FBP1 GCSH GLB1 LEFTY1 MRPL45 MSI2 MTRF1 NAE1 NOC3L OCIAD2 PDSS1 PHLDA2 PIGZ PRKDC RARS1 RFC3 SCCPDH SDC1 SLC67A1 SMPD3 SORL1 ST14 TBL2 TFRC TM2D1 TMEM45B TPP2 ZNF217
Column: mco-14-05-02260.nxml--Gene_symbol
Caption: cases. The top 50 most significantly altered genes are shown in Tables III and **IV**  Top 50 downregulated genes in SRCCFAM3DCDCA7AREGDSG2CEACAM5TPRTB3GNT3PHLDA2ESRRAGCSHSLC22A18TFRCC20ORF42TPP2FLJ20272APPBP1ST14SMPD3SMP3TM2D1MRPL45PRKDCABCC3FBP1MGC3265ZNF217OCIAD2FLJ22662RFC3SORL1CDH1RARSLEFTY1EEDSCCPDHC20ORF24TMEM45BSDC1MTRF1ATP1B1EPB41L1TBL2MSI2FANK1LOC283537NOC3LALDH18A1GLB1CELSR1MGC17299

Paper: PMC7976453
